Paper: PMC5081250
Source: Rummagene, which extracts columns of genes from supplementary tables. Genes are given as human symbols even where the study used another organism, and not in the table's order.

Column: elife-19375-supp3.docx-0-Name
Caption: rRNA. Primers were synthesized by IDT (Leuven, Belgium) and their sequences are detailed in **Supplementary file 3**  Primer sequences and probes used for quantitative reverse transcription-PCR (qRT-PCR).DOI: http://dx.doi.org/10.7554/eLife.19375.029
Genes (10): RIMS3, CCN2, EMP2, YAP1, HSP90AA1, KCNK1, ANKFN1, OSBP2, IRAK3, LATS1
